Paper: PMC9482396
Source: Rummagene, which extracts columns of genes from supplementary tables. Genes are given as human symbols even where the study used another organism, and not in the table's order.

Column: MGG3-10-e2021-s003.xlsx-36_etiological_mutations-Unnamed_1
Caption: the entire FEVR group, including 26 novel mutations and 10 reported mutations (Supplementary Table **S2**)  Table S2  Click here for additional data file
Genes (6): LRP5, RCBTB1, TSPAN12, NDP, FZD4, KIF11
